Paper: PMC9147594
Gene lists read by software from the paper's tables and supplementary files (Rummagene). Names were converted to human gene symbols, whatever the organism studied; row order is not kept.

Column: polymers-14-01980.nxml--Membranes
Caption: by a syringe pump. The details of the electrospinning parameters used are provided in **Table 1**  Electrospinning parameter and solution properties used for membrane fabricationPGP1GP2ZP1ZP2
Genes (5): GP2, GTPBP1, OCA2, ZP1, ZP2
